Source: Rummagene, which extracts columns of genes from supplementary tables. Genes are given as human symbols even where the study used another organism, and not in the table's order.

Genes (21): HAPLN1 PIP5K1B SLC25A48 PLBD1 FDX2 PSIP1 STAR ZP3 AGR2 NELL2 TFPI2 RDH12 PAGR1 TRAF7 GPC5 FGL2 FUNDC1 DIO3 HSD3B1 IQGAP2 UMOD
Column: main.nxml--Gene
Caption: Change | >1 and padj <0.05, which were all significantly upregulated (Figure 1A and **Table 2**)  Significantly upregulated transcripts in FSH-treated chicken granulosa cells of prehierarchical folliclesAGR2DIO3FDX1LFGL2FUNDC1GPC5HAPLN1HSD3B1IQGAP2MIR202NELL2PAGR1PIP5K1BPLBD1PSIP1RDH12SLC25A48STARTFPI2TRAF7UMODZP3LOC422926novel170novel184novel512novel527novel664

Paper: PMC10023945
